Source: Rummagene, which extracts columns of genes from supplementary tables. Genes are given as human symbols even where the study used another organism, and not in the table's order.

Genes (18): ACACA ACSL1 BDH1 CD36 DGAT1 ELOVL6 FABP3 FASN GPAM LPL NR1H3 PLIN1 PNPLA2 RPS9 SCD SREBF1 UXT XDH
Column: 12864_2025_11245_MOESM1_ESM.docx-3-Gene

Paper: PMC11761236
